Gene lists read by software from the paper's tables and supplementary files (Rummagene). Names were converted to human gene symbols, whatever the organism studied; row order is not kept.

Genes (802): TIGIT DUSP3 PFN2 TMBIM6 ZDHHC4 DIDO1 OTOP3 NPM3 ZNF134 VMAC NBEAL2 IL21R PRSS23 DENND2D NUDT7 CCDC24 LLGL2 ZNF823 TOMM7 TPSAB1 SUGT1 TMEM9 CD79B PHACTR4 DDOST GLYCTK CDK2 PITPNB RASGEF1B RDH11 PEX11A UTP4 PBXIP1 DNAJB12 ANTKMT MSL3 ACAA1 PIKFYVE ST13 GALNT3 DNM2 DENND11 TAF6L KDM5D ITGA3 PCID2 CD52 CLEC14A AIMP1 CLCN7 GPR15 CCDC88B LAPTM4B SNX20 APBA3 ST6GALNAC1 LTB OGFOD1 OGT POGLUT2 YPEL3 USF1 ANKRD29 ZSWIM8 GABARAPL2 CNTRL TMED2 RASIP1 NOB1 CHGB DTD2 EID1 EIF3B ZNF846 GZMM MAP3K10 RCSD1 PALS2 CD6 RARS1 CSF2RA RNPEPL1 USP37 MARCHF2 HOOK1 ECHDC2 CD164L2 SZT2 FAM3D NFIA IL20RA SNX14 NAA20 RINL MZB1 FADS3 DCUN1D5 RTN4R CHI3L2 INKA1 SERPINE1 ITGA5 ZNF44 IKZF3 CAPN10 ZNF114 EXT2 TBC1D10C TXNDC12 GHITM PXN BRME1 HMMR SRP68 INKA2 GIMAP6 ZNF700 PLA2G3 MS4A1 DOT1L UBN2 SLC26A9 SRRM2 YKT6 TRIM35 PNMA1 ATP13A4 ADGRG1 POPDC3 BCAT1 RAB1A PLCG2 RGS12 FAM177A1 PLAU ANXA5 RIPOR3 SETD3 CYTH1 TMC8 ARSJ SH3BP2 SPOCK2 RAD23B AQP1 CCDC146 ASXL1 EVA1C PGBD2 CCDC14 RRAS2 TRIP10 PPFIA1 SIGIRR PDIA3 ZAP70 SPINK6 CDKN2A CCNE2 OLR1 ACTC1 TRIM33 ABCB8 ZNF841 SLC35E2B PRF1 RBM24 KNTC1 D2HGDH PSMB5 RUFY3 IL16 YJU2B RAPGEF5 IL10RA MRPL33 WAS HOXA1 SEMA3C PSMD2 CD247 EPHX3 UNK ANKRD13A BATF CD5 ANAPC4 LCK MLLT10 CSRP1 TCEAL4 ZNF101 S100PBP SMPX ICOS PASK NDUFB3 ARHGEF3 BOD1 RHOT2 MAP4K1 GIGYF1 EPB41 RAB5C STC1 ZNF627 MTHFD1L NCAPG2 RPL12 SLAMF6 OSTC ZPR1 UXS1 TPCN2 CD2 UBOX5 LIMA1 PPFIBP2 IER3 PIK3R3 FADD SBF1 FGD3 MOXD1 MFAP4 TTC13 SLIRP UFM1 CYB5B RANBP9 EEF1A2 TMX2 HMGA2 BICRA ZZEF1 GIMAP7 ZNF552 FUT6 SMIM14 DDHD2 PITPNC1 PAOX TMCO1 SIT1 FOXP3 GRAMD4 CPNE5 ZNF426 GPRC5D FTH1 ALDH3A1 SYNJ1 SERPINH1 CERS4 LYPD2 SLC15A4 CCT2 CD59 NINJ2 RPF2 CST7 PER2 MPI TNFRSF4 KYAT3 NFE2L1 SDR16C5 ACTL8 PNPLA6 MNAT1 NIP7 P2RY8 MTHFR PFKM AIG1 NAT10 FGFR2 CD34 SAP30L E4F1 TP73 FDCSP RTN4 OTUB1 PGRMC1 ZBTB49 PTX3 FOXD1 MANF SMAP2 ZFP3 NDFIP2 TEKTIP1 COPB1 SQLE CLEC10A BCL6B RPL26L1 DDX19A FBXO46 HECTD4 BTAF1 CD3E PDCD10 CD79A GART MAP2K7 FHL2 TNFRSF1A ADAP2 ZFY EGFL6 HEXD MED25 TMEM87B TRIM32 SFXN3 EME2 BCAR3 PCF11 CTTN LCLAT1 WDR47 CTSG CNIH4 PFDN2 PFDN4 FAM53B BCAP31 SPRYD3 F2RL1 ABHD17A MANEAL MCEE TTC7B NKTR FOXN1 FUT2 USP6NL CCDC88C SCNN1D NR2C2 DPY19L3 EIF5A2 U2AF1L4 ECI2 RNF19B TNFRSF17 VDAC1 HSD11B1L ZNF414 VPS26A PLS3 YWHAB BSDC1 INPP5B YIPF5 EIF4H TBC1D17 CC2D1A MYSM1 EFNB2 MYL1 RABEP2 ITGB7 MALSU1 P4HA1 TM9SF2 INPP5D VCAM1 RRAGA DKC1 TOM1L2 TSPAN31 SESN1 CUL9 CAPS TP53INP1 CCL11 ESD PLXNB1 CIMAP1B MBLAC1 ZNF589 ACAP1 TOMM34 AREG SELENBP1 MAP3K6 PWP1 BICDL1 CAMK2N1 AIMP2 RPA2 AKR1B15 TXLNA SLC7A6OS MYF6 PDIA6 RIPOR1 AK4 CTLA4 GPX2 STIP1 MIMS1 ALG2 DNAAF5 NUTF2 TRMT112 ACAD8 TGFB1 STC2 RFX1 CASQ2 CIAPIN1 IP6K1 S1PR4 KTN1 ARHGEF18 PRAME NPM1 AHCYL2 WDR90 HOXD9 GPR132 PUS3 DOCK6 KATNIP BICRAL UBE2A CCR7 FBXL12 MET L1CAM ADAT3 MARK4 DIP2A CXADR TBL2 SC5D CDK11B CALML5 LYZ HSPB7 MAU2 RAB11FIP1 UTP14A CFDP1 CCND1 ANKRD1 SLC25A10 HERC1 ATP9B SMS RAB24 MORF4L2 ADAP1 SELL NSMCE3 PIP4P2 PKD1 PYGL DNAJA2 NAGK MLLT1 TXNDC9 FAP CLEC3B CCDC6 ZDHHC9 KIF13B CSNK2A2 LENG8 CD96 MRPL21 HSPA14 FOXO4 FRMD4A SSB HAPSTR1 PSMC1 SEMA4A MYL2 ITGAL TNFRSF25 CYB561D1 ANO1 PALMD ARHGEF10L IRF4 CBFA2T3 POLR2C PXMP2 PHB1 INSIG2 C21orf58 PSMD7 ITGB3BP DUSP16 PKM HOXB9 NAMPT ZNF557 ANKS1A ARHGAP4 SFRP1 CCT6A ALDOC PPP1R16B MON2 SSR3 NRTN CLCA4 ELK4 ADAMTS1 SEPTIN1 CHPF UBE2E3 FSCN1 TNFRSF12A TMT1B TRPS1 TGFBR3 ARID4A BARX1 SEC11A NQO1 RASSF1 AQP5 FHIP2B INHBA UNC13B KDM2B CCNA1 KLC2 CTSW SYNGAP1 HDIP1 PDGFA EYA3 MAIP1 PDF DBP ZNF335 SURF4 STK11 ITSN2 TMEM92 SEC61G PRMT5 PFKP TPR SS18L1 RMND1 EHMT1 PGK1 SLC44A4 PCTP AKNA FKBP9 ZGPAT PLCXD1 IGF2BP2 ALG5 ENG MAEA BRI3 COL8A2 SH2D3C PDGFRA GSTO1 ZBTB40 MSANTD3 TCP11L2 SPIB SEC14L2 CORO1A ZNF775 SELENOF CD27 HK1 MEIS1 SLC20A1 ITGA6 ZNF83 ASPSCR1 RSPRY1 BOC CENPP ACTN1 RNF144A JCHAIN FRAT1 VILL SBDS UVSSA TMPRSS11B PTPRU ZNF341 RASAL3 SERPINB12 HNRNPH1 PNPLA4 RHPN2 ZNF16 SOCS1 HBEGF PCMT1 PPFIA3 TYW2 SYT7 SAR1A SLC18B1 HPRT1 PRSS12 DOCK11 COL7A1 CHCHD2 SFT2D1 SLC39A1 SYVN1 MAP2K2 STXBP1 DKK1 CXCR3 EXPH5 CSAD ZNF562 NDFIP1 TYK2 PER3 TJP3 BMF ARHGEF15 CTNS FAM241B SLITRK6 ARF1 WDR45 PCGF3 SEMA5A ADK ZNF558 CCDC43 CCR5 NNMT SENP7 ARHGAP45 PLCB2 MMP25 ACER1 MAST4 REEP3 CSF2RB DDIT4 DHRS7 TEPSIN LORICRIN PARN SARS1 QTRT1 INO80D BCHE CD3D CXCR6 IKZF1 INVS AHDC1 ERP44 ZNF266 USP14 TMEM50B LRRC59 GPRIN2 RPL38 ADPRHL1 IZUMO4 CELF2 TSPAN11 ARL4D ITPKB ATP5MF CD3G MCTS1 POMP POU2AF1 MB21D2 SFI1 GTF2F2 VDAC2 ASB5 TCEAL8 ATXN7 IGLL5 SIRPG ATP2A3 CLMB FAH TRIB3 S100A4 ZNF41 EMC7 ERVMER34-1 ITGA4 PHLDB2 TPP1 KIF2A PRDX6 DCLRE1C SELP TNFRSF18 ZNF296 FAM120C GNG8 SCG5 ZFP69 SGCE PREX1 CCL22 ENDOU CAV2 NGF DERL3 TMEM208 KLF8 TNNI1 SHANK2 SGSM2 BRIP1 ACTB ID2 KLRB1 BASP1 SEMA3G OAF NUP37 GORASP2 HSPH1 CSTA ASNS TTPAL LPIN2 OSR2 ZNF354B BCKDHA CCDC86 NFKBID MYOT UBXN11 DSG2 WDR37 ARID2 AGO4 ZNF683 PTPN7 GNG10 HTT MEGF6 HLF TCEA3 KARS1 MAP3K5 MXD4 CLEC2D TOE1 DDX3Y FAM78A SELPLG GGA2 PREP SPOCK1 TMEM150C DOC2B IL34 EPC1 PIDD1 S100A10 PRKAB2 AGA FOSL1 LIN52 STARD3NL ATP5MC3 PITPNM3 CEP95 COX4I2 TBC1D2 RBM33 IMMP2L FOXL2 C3orf62 SREK1 ZBTB1 RSL1D1 CYCS GORAB KDELR2 MAST3 JAML PRKCH KDELR1 GOT2
Column: 12859_2021_4105_MOESM13_ESM.xlsx-Head_and_neck_cancer-ENSG00000003402
Caption: of prognostic genes for 17 different types of cancer types in detail (Additional file **13**)  Additional file 13. Prognostic genes of 17 cancer types

Genes (658): DCAF16 HMGN3 SULT1A1 PLEKHG4B IER5 VARS1 KLF10 MOCOS IQCB1 ZNF248 ARHGAP10 PPP2R1A C19orf33 RPS6KA4 FADD ASPH KLK6 CD151 TPM3 TCEAL4 PKP3 SLC25A32 NOCT TMPRSS11E HJURP CHRNA5 UGGT2 DMAC2L POPDC3 ZNF57 SLC9A9 MTDH MT2A ARL2BP STK3 POGLUT2 TTC32 KIF11 CHADL TRIM24 SERPINE1 MEAK7 PLAU MPND ERLIN1 ZNF394 COL1A1 NEK8 PEX11B PERP DEFB1 PKP2 NCOA5 GAL RABGAP1L SLC16A3 GMPR PPM1M FBXO45 SLC44A1 FMO3 SPIN3 PRKCE SPC25 UCK2 ZNF345 ACSS1 CD99L2 TICAM1 HES6 SGF29 BCDIN3D PTPN4 MSANTD3 PYGB PIN4 CCR2 ANGEL1 ARHGDIA KIF14 PRR11 PCP2 SPRYD4 TBC1D31 SQLE PSMD1 DNAJC9 UNC13B PLEC CDADC1 CDH26 RNFT1 SNX9 ZNF589 PPP1R3E ZNF77 GGT6 ZNF101 CDH3 PLIN3 SLC35F2 PAFAH1B2 CDC27 ROM1 RAD23B PDLIM7 ARHGAP11A CEP55 CYFIP1 BEX2 TFAP2A ESPL1 TAX1BP3 ZNF512 B4GALT1 LAD1 SERINC2 LTA4H FAT1 RNF4 ETHE1 CANT1 ANXA2 KIDINS220 KAT8 OTUD5 LAMC2 UPP1 PRKCD ESYT3 EMC6 NCKAP1 NSUN6 SELENOW MERTK STC1 SPECC1 CDC42BPB RAB35 RIPOR1 KRT18 TM9SF1 ALDH6A1 ORMDL3 TBC1D30 THYN1 VCPKMT PSMD2 FURIN LRP8 MARVELD1 ERO1A RASL11A CAMK1D SLC47A1 ZCWPW1 TMEM168 NT5E RCBTB1 SLC7A8 CDCP1 C12orf76 ADH1C CAV1 GPR153 PTX3 DUSP5 GOLGA8A LDHA KREMEN2 TMEM38A EHBP1 MYADM GUCY1A1 PRR15 KRABD4 INHBA RAET1L STRIP2 COA5 KLK5 CPED1 CENPC ITGB1 B3GNT3 TNFRSF19 TTC28 JAML BLVRA ZNF44 RAB40B RRAGB IL1A ARMCX5 ACTN4 KLK8 ABAT GREM1 DSG2 RHOD BCAR3 PDGFB NOL12 UPK3A SP6 SCARB1 EXPH5 CCNE2 GPC4 EAF1 MPC1 VEGFC PDF SAPCD2 PPFIBP1 PTBP3 ACOT7 PLK4 PLOD2 CDCA3 ARL14 PVR GGH ZNF79 FUT4 MYO1C DNALI1 LY6K GPR160 RGL1 CENPU L1CAM CRISP3 FZD3 BUB1 THRA C11orf86 GSTA1 DGCR6L CENPN CALM3 UPK2 SIX1 TEDC2 LDLRAD3 DGLUCY EPHX1 ZKSCAN4 SLC25A42 MAN1C1 CDKN3 ANKRD29 COL22A1 KLHDC8B ATOSA ABCA4 AP1S3 CDK1 PET100 AKAP12 KPNA2 VCF2 ACSL3 AFAP1 GFPT2 NBN TRAF3IP3 CLEC10A C3orf62 NUF2 STOX1 MPZL1 GGA2 TMEM50B NEDD1 MYLIP GPRIN1 TTC39B PIEZO1 PPP1R13L FLRT3 ZFP3 PDE6B YWHAB NKIRAS1 POP1 S100A10 ZNF185 INPP5J SPOCK1 GPR4 DNASE1L3 DKK1 SLC15A2 ITPKB AHNAK2 PKMYT1 HMGA1 ECT2 BEND5 HHIPL2 CD70 CASP14 PCDH7 HPS1 GANC PLCD3 USP4 TK1 RNPC3 NSMCE4A KLRG2 AP4S1 MPP7 BUB1B PTDSS1 RFXAP GPR37 LZTS3 ZNF322 PNMA5 TBC1D1 CUTA DIAPH3 TMEM130 TOP2A SNAI1 APLN CCNA2 INCENP STX10 RGMA DAPK2 SLC35D1 TUBA1C ANGPTL4 CDKN1A PPFIBP2 TMEM163 ADGRB2 SMOX SLMAP SLC11A2 CHMP4C SLC13A2 NPRL2 TMEM243 RTL5 BZW1 IKZF4 WDR83OS ANO1 RHOV SDCBP2 SZT2 TRMT10B ARSI ITGB4 SOX9 NFIX SARAF CENPA SPINK2 FUBP3 LPAR6 TAF1 TMOD3 ING4 HOXD8 INTS9 PRDM16 EIF4A3 SS18L1 ELF5 ZNF3 GJB3 CMIP ZNF266 AGFG1 LRRC42 ERO1B STK24 ZNF2 CTF1 SH2B1 IRX6 RRAS TSPAN11 CCDC121 HSD17B13 TMEM125 DBP ZSCAN16 MIMS2 PBXIP1 BCLAF3 CCNB1 FMC1 CAMK2N1 CERS4 RCN1 RAC1 SS18L2 MOK EFHD2 GALNT2 NVL ITPKC NUP62CL SLC7A5 PPP2R2C DLGAP5 NEDD4 CCNO TCTA FKBP4 ZNF688 SLC46A3 SLC25A33 TMC7 FMO4 LGALS8 ASAP3 SLC2A1 KRT6C FSTL3 EAPP LOXL2 SAMD9 JPH1 PMEPA1 PPP1R13B SLC60A1 ZNF554 PLEK2 GDPD1 HLA-DMA IP6K2 SELENOK ADA MAP4K4 RBP5 PLK1 LRCH1 GPR35 CLIC6 OSGIN2 MTFR2 MBIP GSTM2 CA11 EIF5A ITPRIP PARVA TOR1A MARCHF9 SHC1 KBTBD7 LIPT1 TIA1 PNMA2 TMEM98 TMA16 MFSD12 ELAPOR1 PLAUR ZNF791 GLB1L3 PRAF2 TMEM45A CDC25C KNL1 EREG ACAD8 TPX2 RIMKLA PLPP5 HROB LIFR ENPP5 MMP7 GCDH SEPTIN1 TMA7 RIPK2 C11orf24 CTSL LRIG1 MRPS24 GJB2 FBXO33 DHRS1 DTNBP1 ALDOA MBOAT7 PI4KA MDFI F2RL1 CCDC88C SACK1B FAM117A RSBN1L HSPA2 ATAD3C UQCC5 BIRC5 COL5A2 RAET1G DOK1 IQCC DENND1C CCNB2 ARID4A ABHD14A BEX5 BAK1 ARHGEF19 R3HDM1 RHCG MRPL12 PPP3CC ASAP1 WDR76 ITGA5 PATZ1 ALG3 PXN USP54 DDX17 FDCSP EXT1 SLCO4A1 ACTN1 IRX5 NUDT16L1 BCAR1 MELK CHD6 SQOR IER5L MAD2L1 SLC12A9 TMEM260 VDAC1 ADAMTS4 ANKEF1 LAMB3 OIP5 ANKRD65 OSTC TLNRD1 ANLN PXMP4 MYCL ZBED11 C12orf43 FLNC SLC35F6 AMOT HLF MYEOV CCDC137 AREG SACK1A ZNF14 POSTN GNG7 TNS4 SHISA2 SLC16A1 ADAM10 C1QTNF6 RBM5 GCHFR ID1 ADGRG6 MCOLN2 LGR5 DSCC1 RBMX2 ADCK1 PANX1 MCM5 ADAMTS15 TOX APOL1 KRT6A CDC42EP2 SRI SACK1D GDAP1 WASHC2C RCOR3 BTBD3 PHKG2 SGSH FSCN1 KIF20A SACK1H NEK2 HOXB5 GPD1L HMMR TNIP2 SERPINB5 FAM184A S100A16 EFNB2 NCAPH ZNF254 SAT2 PLPPR1 TCEAL3 SPRR1B ZNF785 MOAP1 ARV1 NBPF11 MSX2 CKAP2L ASPM NUDCD1 PCP4L1 PCMTD2 P4HA1 SEMA4B MAT2A EIF4E3 FOSL1 PKM GTSE1 CDCA4 IL11 MYO1E CXCL17 DTX3 RMDN2 YWHAZ OMA1 BDH2 CKAP4 DSC2 ZDHHC11B MYOZ1 LRRC56 DEPDC1B IGFBP1 FAF2 LRP10 ZNF557 YWHAG FOXM1 XCL2 NEIL3 CROCC CIRBP LYPD3 PXK
Column: 12859_2021_4105_MOESM13_ESM.xlsx-Lung_cancer-ENSG00000003509
Caption: of prognostic genes for 17 different types of cancer types in detail (Additional file **13**)  Additional file 13. Prognostic genes of 17 cancer types

Genes (204): KCNE3 ZNF587B RPL21 SMARCD2 CD2 MARK3 UPF3B DBF4 B9D2 HMGB2 TP53I11 MAML1 SUB1 NRTN MYBBP1A NOP56 KIF18B MCM6 PRMT2IP TOMM5 TRIAP1 RBBP4 LSM6 MT1M CEP76 CCDC136 TIPE2 CD3E SETD2 ZNF649 EFNB1 FBLIM1 PLA2G2D POLE CDK11A EXO1 ACP1 ZNF700 SKA3 CALD1 CDYL TSLIG1 LMNB2 ALPL NCAPG2 CKS1B TEFM MAGT1 UNG SC5D MCM3 BCL2L1 BCL3 EZH2 ANKRD12 ZCCHC8 TMEM237 NUF2 SIT1 CDCA8 MCM4 SELPLG ORC1 WNT4 KCTD14 NCBP3 HPF1 DOK2 DNAJC22 WIPI1 VCAN TIMELESS GNLY HJURP PAPSS2 SLC9A3 DSCC1 TMEM18 TAPBP POLR3C ZNF551 PCOLCE SDC3 SRSF9 STK38 WDR70 RBM28 EGR3 CLMB PNRC2 ZNF304 ZNF740 C8orf88 PARPBP IGFBP2 REEP2 WHR1 TDG SFSWAP RBBP8 UCK2 C1orf174 NASP TMEM204 ZNF3 EXOSC3 HLA-G PRDM4 LCK CENPL UNC119 RCC2 WDR53 ZNF83 CHTOP CD7 CD27 EVI2A NDUFA10 GNAI1 CD5 IFT54 ORC2 HCST DARS1 PLA2G2A MAT2A IKZF3 CCNB2 MPPE1 C21orf58 SLAMF6 ILF3 TMEM243 HDAC7 MDFI FNBP4 EEF1B2 ANGPT2 TMEM47 MND1 CNOT2 MAIP1 NFKB2 SPATA2 ADH5 AKAP19 RIOK1 GARRE1 TMEM123 PRPF39 ANAPC10 KIF3C POLD3 ZNF544 PGBD1 ZNF655 SPN TFCP2 TMEM117 CDCA7 NKD2 SART3 CXCR3 DKC1 ZNF480 DHX9 FBXL12 KDM4B VSIG10 COX14 ZNF181 MED6 ABHD3 SRSF3 SNTA1 HLA-B RNF8 PUS7 SPOCK2 SIRPG TICRR DLGAP4 MARK1 IDO1 ORC6 ITGAL TCF12 NUDT15 BRD7 MED20 PGPEP1 CDC5L NR1D1 TBK1 SKP2 SRSF4 TSPAN9 FIGNL1 C1orf50 DRAM2 GSTM3 ST7L PIF1
Column: 12859_2021_4105_MOESM13_ESM.xlsx-Melanoma-ENSG00000005007
Caption: of prognostic genes for 17 different types of cancer types in detail (Additional file **13**)  Additional file 13. Prognostic genes of 17 cancer types

Genes (499): APOL4 UNC5B AHDC1 PLPP5 ZNF354A NDST1 SYNCRIP TAP1 HIRA RALA GPR27 PPM1G PLAA CWC15 GPT2 KYAT3 FOXA2 MRS2 JMY RNF5 PCBP2 FSTL3 DSE ORC6 PPL OGN ZNF610 TSC22D1 WDR83OS FAM20C WASF2 AK7 TIMP3 PRSS1 HNRNPAB HGSNAT HDAC4 DPM3 PGAP3 CST4 SPATS2 TAF11 RWDD2A WNK1 ADIPOR1 ZNF43 HSPA1L RNASEH2A LRIF1 CCDC160 ZSCAN1 MRPS11 SNRPD1 EPB41L2 RALBP1 BCAS2 MRPS15 C1orf35 PRPF39 NOP58 CENPH SMU1 NRROS HDGF PSMG2 CAAP1 CXCL13 PSMD12 TXNL1 BLOC1S1 NUP35 EMP1 EPCAM TCF15 ELAPOR1 ACSM3 GBP4 LYVE1 FANCD2 CCAR1 PABPC3 PRSS16 EIF5B VPS29 CAMTA1 EEF1E1 LPAR3 ZCRB1 LYPD6 NOL7 CCDC34 AAK1 ASAP3 BOLA1 UBAP2 CIRSR GCH1 KCTD14 GUCD1 MAGED2 KCNS1 RANBP9 ST6GALNAC4 DCLRE1C HMGN5 RAB11FIP5 TYW1 ODR4 GGT1 SUPT3H PCDHGC3 ABT1 CD2 ADRA1B PPP1R13L EXOSC4 PPIL3 DNAJA1 SPIN2B LRCH1 UQCRFS1 TAF13 TCAF1 NT5M ARRDC3 GBP1 ETV7 PLXNA1 TSEN15 CASP2 MAGI3 TOMM5 ZCCHC24 PLXNB2 CENPQ C5AR1 SPIDR LIPT2 DCLK2 MCUR1 PIR WTAP PTGES3 CHD8 PTPN2 SOCS5 SULT4A1 E2F3 GFUS GNAI3 MESD SYAP1 FBXO6 COL8A2 TMEM258 TRIM38 ELAVL1 LTBP4 ATP5IF1 COX20 ANAPC15 CXCL10 FEN1 GALNT6 ZC3H15 CILP2 IDO1 ANXA4 TRA2B C1orf115 LAMTOR5 ALDH5A1 HLA-DOB WARS1 NUDT14 HOXB4 SLC12A9 CXCR4 LRFN1 PPIL1 FAAH2 CASP8 DONSON POMZP3 STAT1 ZC2HC1A METTL3 TDP2 EGFL6 CAB39L SH3PXD2A FKBPL DCAF12 ST7L FBXO16 ZNF101 MEA1 SLC9A1 GRB7 EBPL CXCL11 IER3IP1 ANKRD13A PARP9 PGM3 IGFLR1 MTCL2 RPS6KA2 NARS2 ALOX5AP GBP5 LANCL2 PSMB5 TMEM53 TEC PACSIN3 PI3 CREB3 DYDC2 ZNF121 SMUG1 IFI27 RIPK4 CENPL WNT9A LMTK2 TGFBI CIMIP2B PIEZO1 AKT1 MPHOSPH6 HIBCH KLHDC9 HAUS1 GPR37 CERCAM SLC7A11 UTP4 RABIF AP1S2 MAN1A2 TOM1L2 STAC2 FAM89B TMEM14B LEMD1 POLR1A EIF4E3 FMC1 ZNF559 PRR3 MYO18A CCDC159 FBXO9 LMO4 TFAM SERPINB6 ARHGEF39 GPAT4 JPT1 PJA2 ISG20 GNAS ORMDL1 SRGAP1 HSBP1 ACOT13 SELENOS DELE1 ZNF429 SSBP1 CNOT4 DAGLB ARID1B STMP1 UXS1 CLTRN PFDN6 APEX2 HPF1 GLRX5 HEXIM2 PSMA2 UBD TIMM9 ZSCAN16 SCNN1A GMPR FBXL20 OSGEPL1 PAFAH1B2 KCTD11 RAI1 SLAIN1 NFX1 TRAPPC2 BPHL RPL22L1 AGAP1 JTB MARCHF9 HMGB3 COMMD9 GMNN USP14 ZNF561 ZNF738 QRICH1 TBC1D22A ZNF714 MYC KRT4 NUCB2 ZNF93 GPS1 RPL7A CACYBP GNL2 ZNF184 TERF2IP MAGOHB C17orf75 RBX1 SKP2 HACD4 UBE2Q2 HMGCS2 ADA2 MIDEAS CAVIN1 UTP14C PRIM2 LYAR CXCL9 MYPOP PC C18orf21 TMEM38A WLS CLEC5A AGFG1 TPM3 DCUN1D5 FAM120B TTC8 RB1 TMEM119 COA4 MAPKBP1 SCRN1 NOTCH2 LOXL4 LSM4 KRT7 IFT57 CSPG5 EMC9 EHD2 HLA-A JADE2 TPGS2 KIF26B LRRC51 MRPL55 SLC25A30 PLAC9 NDUFS5 CETN2 SELL ATP5MJ DHRS4L2 ZNF83 ERGIC2 RTL8A COG3 IFRD1 PFKL TPMT UBE2J1 STRN4 MRPL14 C6orf62 RCBTB1 CLDN4 HSP90AB1 HSPA14 SCAF8 LRRC28 ZNF708 DHRS7 SEM1 GALNT17 TSPAN13 GAL3ST4 ZNF165 MTX3 ZNF257 HPDL SPOCK1 JUNB FAM177A1 MED19 PMVK THOC1 DNAJC19 PPTC7 TOPORS TCEAL3 NUMBL TRIP13 EPHA4 CCNH ZNF391 MRC2 EIF3G BRIX1 SNRPA1 DACT3 TSLIG3C CNNM4 SRSF3 BTN3A3 PAICS CALR SUMO1 UBE2T GHDC COA8 USP51 C6orf120 UBE2L3 GPM6B SNRPE TRPV4 AQP11 MFAP4 C2orf15 ARRDC2 SPOCK2 RAP2B ELK3 TMEM181 WDR77 DGLUCY CD163 ARTN OCIAD2 GPR137C NLRC5 ZNF85 ATP1A3 MYO9B MRPL3 AADAC CCNE1 HNRNPC AMMECR1 PIGM MMP14 SELENOH HINT2 ZNF76 SLC25A10 AP2A1 CMBL ZNF253 PSMA6 MAP3K13 RPL39L EVA1A GALNT10 C3orf38 PIM3 PPIP5K1 SORCS2 FLOT1 LAMP3 TTC7A SLAMF7 CHRAC1 BATF2 SNX33 DCTN3 ZNF641 SOSTDC1 PBX2 UBR2 SH3RF3 FZD3 TPCN2 SERPING1 MBIP RECQL MRPL2 SLC39A13 GSTZ1 LPIN3 PDP1 PPP1R9A
Column: 12859_2021_4105_MOESM13_ESM.xlsx-Ovarian_cancer-ENSG00000004468
Caption: of prognostic genes for 17 different types of cancer types in detail (Additional file **13**)  Additional file 13. Prognostic genes of 17 cancer types

Genes (1538): SMPD1 CDH3 ZBTB7A PLEKHA5 SLC10A3 YJEFN3 ARHGAP32 TUBA1C EIF2A TBXA2R EFNB3 EIF2AK2 HDAC3 PLS1 TMEM59L TRIM39 ABCA5 NAA50 SERPINB3 OASL STK38L KCTD13 GPR137 RAI2 FLRT3 CXXC1 SEPTIN1 CRMP1 RAB4B RNF146 CLSTN3 RANGRF NT5E SLC25A14 UNK NET1 UBN1 PRKCI ZNF358 TLR3 PGK1 RSF1 NPR1 CBX6 MEAK7 NMD3 KIFC1 CCDC121 GALNT7 PTGES ALDH3B1 ZNF512 BBS5 IMMP1L OCIAD2 PDZK1IP1 REEP3 TATDN2 SPG7 U2AF1L4 PIGA PNISR PPP2R3A ZNF222 DDX21 H2BC4 ZNF775 ZNF346 DEXI RHOV FAM53B KCTD3 AMIGO2 CKS2 RUFY3 ERGIC2 CCNA2 CHST10 SIAH2 CBX8 ZNF557 HDAC10 RECQL5 COLGALT1 MPDZ RFC4 GCNT2 HNRNPA1L2 YIF1B MUCL3 GMPS KRT13 B3GNT2 EI24 WDR83 TBC1D13 PMM1 PPP3CB LLGL2 RBM7 LY6D ANKRD22 MELK POMC ENPP2 EMC10 KBTBD7 CYP4F11 NCAPH FAM149B1 GOLGA3 KL SMDT1 KIAA1217 KLHDC3 GPRC5A LPCAT1 SLC38A12 KRT19 NCAM1 PACS2 CRY2 TTLL7 EID2B ZNF467 ANKRD13B AKT1S1 ACTN4 GPR39 HMMR DRC10 CKS1B PLEK2 LRRC56 CDCP1 ADGRL1 BORCS6 CNBP TGM2 CEP55 CAB39 ALPP MTMR2 HSD17B14 METTL3 PIP5K1C KIF18B TXLNA CERK ATR RBM4B ERBB2 FXR1 SMAD3 B4GALT5 SNAPC4 CTSV KCNH2 ARMCX4 CHMP2B STK11IP R3HCC1 CHST12 IGIP RFX6 ZDHHC14 DERA MTPN OSBPL10 TFEB ARIH2 SPRN SRI RAD51D LMO7 LONRF2 TBPL1 ZNF747 GPR87 INCA1 PRR3 TEKT2 TMOD2 TRPS1 GSE1 TIGD6 PELP1 RMND5B NINL MAL2 C21orf58 ZNF79 WIPI2 RTL8C AURKA GMNN MRPS22 SMIM29 NDC1 SNAI3 PEX39 PRKACA ZC3H10 OIP5 SLC2A8 FAM219A GPSM2 INPP5K SORBS3 ARID3A PKP3 CCND2 DIDO1 COPB1 GJB3 GINS1 VAMP2 POLR1B SLC39A10 LHB MARCHF8 ST3GAL2 ZNF439 FBXO46 PAIP1 ESYT2 SRR EMP1 LEMD1 PCDH1 SCG2 ATP6V0A1 EGLN2 DR1 KIF11 TNFSF10 TMEM178B EPOR CSNK1D SYNGR1 ZNF17 FAAP20 DNMT3A PPP1R3F PLCG1 NCOA5 NTN4 TMEM144 RAB7A MYOF ZNF397 CYP2C8 EREG NAB1 ITGA3 RNF141 GJB5 ZWILCH LRRC14 CAPN2 HERC1 SENP3 APBB3 S100A10 ARHGAP42 YES1 PDZD4 ZNF48 MALL PICALM MAP3K13 KLC1 TC2N IQGAP1 H1-2 STRADA TRIM29 GNG7 TMEM198 ZNF554 MTA1 TUB MED22 CMTM1 COX6B2 SSTR2 CENPT CASK NT5C3B NAMPT TOPBP1 GFOD2 SPECC1L SLC38A10 CA8 FASTK MOCS1 MAP1S RAB11A ADAMTSL2 TRAF1 ATP11B SERPINB7 DCAF15 CD81 HDAC4 HIC2 UBE2K DUSP28 TAP2 TOP2A EXOC3 BACH1 CHEK1 FA2H PTPN14 AXIN2 UNC93B1 IL11 KRT16 UNC119B MCM4 SPATA7 QSER1 CNPY2 NAP1L2 SSH3 CLCN4 ZNF641 CHMP6 RIOK3 MAP3K12 PTBP3 ESRP1 WHRN FXYD6 EPYC KRT7 TMEM74B DCXR PAK2 NCKAP5L MIS12 PRIM2 TMEM86B SLC26A11 ROCK1 VPS18 TOP3A GPRASP1 IRX2 NEIL1 SLC22A5 ASCL2 ZDHHC5 KIF23 PPP1R3B SCAMP5 TRIM3 BUB1B PGM1 SH3GLB1 CFAP410 TSPYL4 ADD1 ALKBH5 C3orf52 PDCD10 FXR2 RXRA ZNF30 CDC6 COL17A1 HMGXB4 STK3 CIRBP DYNLL2 DSG3 SOBP CENPF PRPF40A KAT2A CCND1 UBOX5 CDCA4 PPFIBP1 ROGDI ANKRD39 PLD3 HJURP SNAI2 ACTL6A MST1 GART CA11 RALA LYPLA1 DXO CDIP1 IL20RB ELMO1 TRAPPC14 WRAP53 C3orf62 ZNF580 FBXO9 ARF6 TUBGCP6 NT5M KCMF1 ZNF785 SRFBP1 LDHA NCK1 KCND1 ORC6 UQCR11 STARD3NL ZNF692 ELP5 ACADSB PBK ABCB1 TMOD3 GAREM1 PAFAH1B2 PEBP1 MCMBP TPGS1 UQCC5 UBAC2 IRAK2 TIMM13 TERF2IP TSPAN33 CLPP FERMT1 FAM228B METAP1 MBD3 CENPN NAIF1 S100A16 TBC1D17 MAMDC4 CYB561D2 CDK1 ITGB6 MBNL2 RNF166 C20orf96 PIK3CB MTMR4 SPTLC3 TPX2 IP6K1 AHNAK2 CLIP3 CTC1 EPC1 TSC1 MAGEH1 MAST3 CKAP2L ID4 NBN WDHD1 SEMA3C TNRC6C C12orf57 HTATIP2 TMEM8B ZNF566 BRF1 UNC13B CACNA2D2 DIPK1B GFM1 TAOK2 ARNT2 GRB7 PTPRS LRRC75A MRPL19 TFPT DDX60L MED15 CCNB2 PPP6R2 AK2 ITGA2 KDM2B GPX4 CD59 IL1RN ADAM9 COL7A1 DDX60 SKA3 IFT88 CUL9 TECPR1 TBL1X SLC5A3 LRP3 BFAR OTULINL GIGYF1 AGPS SAT2 PATL1 RAB17 PTPRK ARPC3 SUOX COG8 IKZF4 MIF4GD KIF20B ITGAE IPO7 CBFA2T2 GTSE1 ANKRD54 CXCL5 STAMBP MRPL38 ARL14 DCAF8 SHLD3 RPAIN NMI SLC23A2 PLBD1 PNPT1 MAVS MVB12B TRMU CALM1 MARCHF2 IQSEC1 ZSWIM7 POC1A PML HMGB2 ZNF839 PEX13 KCTD7 SGSH EDN2 TEX264 PPFIA1 SCEL TSPAN7 NUSAP1 MED9 HTR1D ZBED2 SPCS3 NCALD AREG FANCI AKAP17A ANKRD16 SRPK1 SFXN5 ARMC5 GPRASP2 FEV CCDC28B USF2 TOM1L2 U2SURP ABCC3 DPH7 SLC43A2 ETV6 KIF15 HRH1 GNG2 SPHK2 SACK1D EVL TNNT1 KLK7 NAT9 SPMIP6 SPEG ZMAT1 ITGAV IARS2 ANXA3 SPAG5 DNAJC18 PRSS23 TRMT10B C6orf132 SNPH BCL2L1 LUC7L PRKAR2B KLHL22 C11orf86 MRPL53 PSPH ZNF589 ASAP2 MASTL CALY FLNB WDR19 JAG1 ZNF324 DDX10 CDCA8 REPS2 TFG BATF2 PSCA TM4SF1 ADGRG6 IGSF3 BMAL2 CYB5D2 COMMD2 GBP2 CACNA1H EFNB1 CHGA MINK1 MTDH ZNF248 SMARCA1 MAGEE1 TMBIM1 KDM8 LSM10 RNF169 ADAMTS13 ITGB4 CTNNA1 ARMCX2 LRSAM1 SLC25A34 PLS3 MBLAC1 ZFP3 MTG2 SMNDC1 FKRP PLAAT3 DLGAP5 FZD6 ZSCAN2 SAFB2 MSH2 UBXN6 PPTC7 KCTD2 PADI3 TMCC1 EFCC1 NSD3 ASPHD1 GRIK5 ZNF226 SACK1B ATP13A3 INTS1 DEFB1 DCLRE1B RNASEH2C NCKAP1 SLC44A2 IGFL3 CLEC3B IQCC MT2A AADAC MAP1LC3A SERPINB4 CD9 STXBP1 RNF139 SLC25A45 ENDOD1 CHD3 NFASC MARK1 SFI1 ZNF232 ZNF181 ATP2C1 CRYBA2 GRK6 RAD51AP1 RAPGEF4 OAS2 EPB41L1 SCNN1D ATP8B2 SLC22A17 ZNF324B ATG16L2 RAB11B CXCL17 ZNF429 KLK11 ASPM ARAP1 DHX32 STIM2 ATG4D GJB4 MACROD1 SLC35F2 NEU3 PNPLA6 EXOG SFN CCM2 ARGLU1 FGD6 SDR39U1 PRAF2 RWDD2A TAX1BP1 ZNF419 PAQR5 PLD6 B3GNT8 TIMM22 FBXW4 RAB6B SSBP4 SEPHS1 ZNF875 WDR37 KIF2C KATNB1 CHPF2 SHCBP1 RELL2 PGBD1 SAFB ZNF746 FBXL16 WDR3 SAMD9 PAXX SLC2A1 MYO1E ADGRF4 ZFP57 WNT4 HNRNPA0 MCOLN1 SPC24 C17orf107 ANTXR2 PLK1 LYRM9 RAB10 EIF2S1 CPT1C KIF5A NRIP2 RBM10 ZNF446 NRAS THEM4 PALB2 FOSL1 TPM4 TLE2 SREBF1 SCNN1A HBEGF MRPL3 LUC7L3 SEC61A2 ATP6AP1 SPRR1A VASH1 LIPH PLAAT4 ZBED8 CCNG2 OTUD5 TRO MKS1 ZBTB49 DHRS9 KLK8 SF3B6 ASF1B CAPN10 ADA2 ZNF148 S100A2 RBM6 KRT8 CRTC1 WDR76 KIF13B UBE2C PLK4 GABBR1 ZNF319 PALM SPOUT1 PIGT SNX6 QTRT1 UNC13D RTF1 VPS54 DKK1 AHI1 ZNF517 SH2B1 PPP1R10 ITGA7 HMGA1 CCDC43 TSEN54 RABL6 NEK9 RAB27B PRRG1 MAGED2 YWHAZ BIRC3 NCAPG2 PLAAT2 TGFA IL6R KIF4A APBB1 FRS3 SOWAHC MTG1 MCRIP1 EFHC1 MSLN INCENP ZFAND2B ITPRID2 HAP1 FGFBP1 SYT5 FLVCR1 ZNF185 INPP5B INPP4B ANKRD50 WASL ZZEF1 KCTD17 TEKTIP1 TAPT1 FRMD6 EPS8 LIPM RFXAP DIAPH1 ZNF404 TSC2 CENPA EHF ZBED11 GPS2 SLC27A3 MMP3 ARHGAP11A AP1S3 SEC31B SDSL SCAP ULK3 C19orf25 ECT2 SDC4 VCL DVL2 DTX3 CAPN1 BCAR3 ABHD8 UCKL1 WASF3 PHLDB3 PKNOX1 NLRP2 TATDN1 PPP1R14B LENG1 C2orf72 LRWD1 PIAS4 E2F1 RAC1 SEMA6C MBD4 YJU2B MEGF8 OAS1 AJUBA BORCS8 ZDHHC20 CSNK1A1 ATP1A3 CXorf38 PNPLA7 SIRT3 TMEM220 FLCN TMC7 GPR119 SOCS2 ZNF696 SATB1 DPP7 PTTG1IP ABCE1 ZNF18 RHOF GPANK1 KIAA0513 ERCC2 FN3K MADD AMPH GADD45G AGAP6 VPS16 OSBPL3 CAMKK1 CLCN5 IGHMBP2 P2RY2 TMEM43 STAT1 POLR3F GBA2 GPR162 ZNF383 SDK1 PLAU TSPOAP1 MXD4 SNRNP70 CEP164 COQ10A CEBPZ MRPL57 PGPEP1 ZNF414 PRMT5 PI3 LIN37 DPY19L3 TMEM41A TP53I13 PCED1A RABEP1 TRAPPC12 PIN1 CHMP4C FAM111B LONRF3 MAML2 ZNF691 KCTD14 CDK10 PHKG2 NLN MRPL39 RFX1 NPM2 MPZL3 ATP5F1D NELL2 CHGB DARS1 P4HA1 RNPC3 ARHGAP18 JMJD6 DPY19L1 TSPYL1 TNS2 FRMD5 IL15RA PYGL PTK6 POLR3H FCF1 RFNG CXXC4 PDZRN3 ZBTB46 CSAD LAMB3 PGS1 THAP8 CCDC106 EBF4 BRSK1 USP20 MATCAP1 KLK6 VPS37D AFAP1L2 PPP3CA VPS26A HDGFL2 EPSTI1 RAD51C NOTCH2 ZC3H15 INSIG2 CDK7 TMEM91 RANBP3 OXR1 SINHCAF ATOX1 IPO13 GOLT1B CCDC6 CHRAC1 DISP1 INTS15 DSG2 CCL20 NHSL3 C19orf33 KLHDC1 HNRNPL FGF2 ING5 UBE2D4 NPDC1 PKM MAN1C1 NOG MUC1 SLAIN2 ADAM10 ARMCX1 CYB561D1 GDF11 ZNF57 PKIG TMEM184C HEXD PIPOX DCBLD2 EZR LOXL2 FTCD ZNF516 DPH1 CCDC92 CDC20 MYL12B NEURL4 S100P FLYWCH2 FYN LAMC2 CD2AP ALDH9A1 CACNA1A PNMA6A APBA3 LDLR TBCB LRRC1 ZNF76 ZNF428 TCEAL5 AGER F10 CDK6 TRIM66 FOXM1 KRT18 RIPK4 DTX3L EXOC4 TAF1C SACK1F RPL35A DCLK2 MOCOS INTS3 ARMC1 CD58 RGL2 STK40 PTOV1 DRC4 AHNAK MCM8 SSRP1 SGSM2 AK4 REPIN1 RNF168 PTCH2 TXNRD3 HELQ HAS3 TTC13 PPP1R9B CENPU ANGEL1 TOB1 DIAPH2 TGIF1 GNPNAT1 POU6F1 SLC16A11 ZNF688 CAST VRK2 PWWP3A CTDNEP1 OAZ1 HIRA PUDP AKAP8L GGA1 OSBPL8 IRF2BP1 ARFGAP1 ZNF32 EPHX4 CIMAP3 GALT CTNS CIMIP2C TRIM25 MECOM SLC25A11 METTL16 YWHAG RNF223 ATP1B2 RCAN2 ZBTB4 ENGASE MON1A SPTY2D1 UBE2L6 TPM3 SMPD2 ATP6V0B ZCWPW1 SLC16A1 PTPN12 MXD1 TBKBP1 IGF2BP2 AP2A2 KIF20A SHC2 CCDC159 PRPSAP2 ZBTB40 STAT4 NXF1 CCDC57 CLDN1 PKD1 SERP1 CNIH4 DNAJC13 SLC29A4 CEP250 STIL SPIN2B PBXIP1 FAM120B HACD2 MAP3K5 ASB1 CERS4 ARSG CCL28 CDCA5 UBE2H PLPPR2 ABCB8 LRRC8A KLHDC4 PI4KB PROM2 ACBD4 SYT12 ZNF821 GPATCH3 FAM117A BUB1 MIGA2 XAB2 ZNF672 CXCL11 NSG1 ZNF594 MYO5B PPP1R21 RIPK2 ATOH8 GYG2 SLK STAT5B FOXA2 NISCH LRRC37B ZNF789 C16orf86 CAV2 PPP2R3B RTP4 GLUD1 SPDL1 PRELID2 PCGF3 ANLN ERO1A NIP7 BCAS3 NDUFA3 ACOT4 CFD NCEH1 MSI1 MCM3AP SIN3B DLG4 RAD54L REC8 ORAI2 RTL5 TTK TNFRSF10A ABHD17A WNT7A GKAP1 UACA F3 CHLSN ARHGEF11 B3GNT5 MMADHC BHLHE40 SPRR1B PMPCA NICN1 CD99L2 NAGLU LSM12 RIMBP2 YAP1 CRCT1 EARS2 SACK1A DEF8 PRMT3 ZNF786 RBMXL1 LDAF1 TMPRSS4 LIPE KLF5 WDR81 WRAP73 LAPTM4A PAF1 AP3S1 MTHFD1 KRAS CHMP3 NAAA P2RY8 BRICD5 PAPSS2 RFX2 ZBTB48 PABPN1 PHF6 SFTA2 RACGAP1 SP1 HNMT VANGL1 RAB6A PRC1 ARMC10 ST6GALNAC2 ACACB BLVRB C2orf42 HDIP1 NUDCD1 SERPINB5 DENND4B ELMOD3 IRGQ CPLX1 C19orf73 RGS11 GRHL2 IZUMO4 PDE3B APH1B ZNF689 ZNF266 KCNK5 CASKIN2 FNDC3B ZFP91 ZNF671 LRRC59 GKN1 PHF10 NUF2 NCDN ASPSCR1 B4GAT1 MAP2K6 PPP1R26 KLHL36 MBOAT1 TES DMPK B3GNT3 DOP1A INPP5J CXCL10 SAP30L POMT1 CBX7 LMBR1L KPNA4 DPYD FAM222A CERKL RALB FAM110B ASCC1 WBP1 FAM193A SDCBP2 DDIT4 RTN1 ACADVL CA12 NMNAT3 PDZD8 ZSWIM1 TMEM240 MAP6 MICAL1 PARD6B SLC49A4 SGF29 FKBP8 CEP295 OPA1 RAB3C CBX3 CLDN15 STK24 CYFIP2 SLC2A11 ARHGAP29 PLEKHB1 RNASEK RBM14 SLC25A29 NECAB3 PRR11 PITPNA MTHFR DCUN1D2 NAA60 MPZL2 SLC16A13 CDA DIRAS1 TMEM139 CDKN3 SALL2 MTRES1 ACCS CAMTA2 ZDHHC1 CRYBG2 TMEM123 GJB2 MZF1 AGFG2 KCNK1 DNAJC27 LAMA3 NCAPG INTS6L MKI67 CISH TDRP SPATS2L ANXA2 EFNB2 MRPL34 ECM1 TANGO2 SQLE DOHH MYBBP1A ZFAND4 TSKU PERP UPF3A FBXO10 ITGB5 CDC45 MGLL NLRP1 RNF167 MET CFAP184 ELOVL1 MTERF4 SNTA1 SLC25A4 ATL3 VPS53 NUAK2 SMC4 BTBD6 GABARAP FZD8 UGT1A10 RRAS2 RSAD1 RPE SGK3 GCH1 GNAO1 RASIP1 KRABD3 CTNND1 TSPYL2 ATP6V0E2 B4GALT6 TRAF3 RGS9 TRIM59 IL1RAP SPRR3 ELMO2 ADIPOR1 FBXO44 SCN1B GTPBP6 ENPP5 SLC25A44 MC1R KLK10 AMACR FIZ1 NCBP2 MYEOV STS SPP1 ZNF132 BEX4 GTF3C1 SOWAHA GTF2H4 TACO1 KLHL29 MAGT1 ATP6V0D1 SLC25A27 DNAAF9 MCF2L ANO1 TEPSIN UAP1L1 CIP2A RNF216 INPP5E TMEM203 LTB4R TMEM175 SPTBN2 POMGNT1 PHKA2 BEND5 CLMB COPB2 ANAPC2 NRSN2 ACSF3 PPP1R12C GPR142 SMAGP TMEM150C KNSTRN ERAP2 ASPH TYK2 PFDN5 SPATC1L HROB FBXO31 TMEM94 CASP14 PIK3C2G KCNN4 GPR173 SLC38A5 RAB11FIP3 XRN1 RRM2 NFE2L3 UBE2E3 HCFC1 NIPSNAP3B IFFO1 SLC30A4 XKR9 UNC119
Column: 12859_2021_4105_MOESM13_ESM.xlsx-Pancreatic_cancer-ENSG00000003756
Caption: of prognostic genes for 17 different types of cancer types in detail (Additional file **13**)  Additional file 13. Prognostic genes of 17 cancer types

Genes (160): ANKRD11 SIN3B ZNF700 MBD1 WHAMM CSRP2 FNBP4 SHTN1 RPAIN RFPL2 SRSF10 ZNF503 HBEGF UMPS FOS TNS2 SDR42E1 SETD6 COMT NUDT13 ZNF668 RBM25 RNF122 NELFCD ZNF248 VCPKMT COPS3 DCUN1D5 NOAZFP ZNF195 AKT2 MPHOSPH6 TOB1 PAK2 EEF1AKMT2 RUSC1 FOXQ1 DPP4 LETM1 NALF2 ASB9 C1orf52 ZNF830 USP53 POLG ZNF440 FBRSL1 SH2D3A ZNF550 TOP3A ZWILCH EXO5 MAP6 WDR19 MYB RUBCN CRACR2A ZNF335 CDK5RAP1 CMSS1 TDP2 KHDC4 GTPBP3 EID2 ATG3 ZNF418 LMNB2 NKTR ZRANB2 NCBP3 SRC RAD18 RIOK3 C3orf38 TSKU HOOK2 ARRB2 BCAS2 BMP8B MINK1 ZNF197 FGD6 MTF2 DENND1C EXOG PIGL SESN1 POLR3E PAQR6 MRPS22 HNRNPA2B1 REV1 ARL2 RAN DVL3 BRPF1 ZNF875 PGS1 CLK3 DHX33 ATP6V1E1 RNF8 ABCC5 GPAT4 NCBP1 QTRT2 PAXBP1 ZNF587B ARMC8 CEP170B AK5 ZNF736 ZNF654 DHX32 NTNG2 TP53 NFATC2IP RBM26 CCDC14 CEP70 UBE2D4 FBXO45 DNAJC9 CAB39L SMC4 CCDC174 EPHX1 HAUS1 GNL3 TEX30 SYNJ1 SLC35B2 CEP83 DRG2 MAP6D1 MXI1 CCNT2 MBD4 NCBP2 PUM3 PAK4 ADPGK RNPC3 PNN SRSF4 PRPF39 TGDS TXN2 SMPD4 ZNF419 SPAG16 ZNF274 TMEM158 CCT2 TIPIN AFG2B ODF2 MDM4 POLG2 STAU1
Column: 12859_2021_4105_MOESM13_ESM.xlsx-prostate_cancer-ENSG00000002726
Caption: of prognostic genes for 17 different types of cancer types in detail (Additional file **13**)  Additional file 13. Prognostic genes of 17 cancer types

Paper: PMC8025515 (part 2 of 4)
